Gene lists read by software from the paper's tables and supplementary files (Rummagene). Names were converted to human gene symbols, whatever the organism studied; row order is not kept.

Genes (9): AHRR, ARRB1, F2RL3, LRRN3, ANPEP, MGAT3, RARA, GNG12, ITPK1
Column: ijerph-20-03635.nxml--Gene_Symbol
Caption: **Table 7**  Top differentially methylated CpGs for the epigenome-wide methylation analysis of tobacco smoking status (5 levels) 1, depending on the level of adherence to the Mediterranean diet 2, after multivariate adjustment 3GeneSymbolPRSS23C6orf52PLCB3RAB6AKBTBD3SCAF1TIGD7F2RL3TMEM97MAP7D1KDSREDEM3LINS1ADCY9RARAARHGDIGANAPC16NKX6-2LOC400043GAB2G3BP1DOK1DNAJC15LATNDUFA6FLOT1CASC2

Genes (7): PRSS23, ARRB1, AHRR, GFI1, F2RL3, GNG12, RARA
Column: ijerph-20-03635.nxml--B-Never_N_Versus_Current_Smokers_C; ijerph-20-03635.nxml--Unnamed_5

Genes (6): AHRR, PRSS23, ARRB1, ANPEP, F2RL3, RARA
Column: ijerph-20-03635.nxml--Women_n_228

Genes (25): TMEM97, DNAJC15, MAP7D1, EDEM3, LAT, PLCB3, NDUFA6, ARHGDIG, RAB6A, FLOT1, NKX6-2, C6orf52, LINS1, PRSS23, DOK1, KBTBD3, ADCY9, F2RL3, KDSR, RARA, G3BP1, TIGD7, SCAF1, ANAPC16, GAB2
Column: ijerph-20-03635.nxml--Unnamed_6

Genes (11): GFI1, PRSS23, GPR15, GNG12, RARA, NUDT4, ARRB1, ETV6, AHRR, MTSS1, F2RL3
Column: ijerph-20-03635.nxml--High_Adherence_to_Mediterranean_Diet_n_172

Paper: PMC9964856
